Paper: PMC9189052
Source: Rummagene, which extracts columns of genes from supplementary tables. Genes are given as human symbols even where the study used another organism, and not in the table's order.

Column: NIHMS1801357-supplement-5.docx-0-Gene; NIHMS1801357-supplement-5.docx-1-Protein
Caption: modifications (Table 1), was performed in ExpiCHO using the expression vector pKTH16_dPur, developed in-house (**Supplemental Data**)
Genes (8): BMP10, AMBP, FN1, JAG2, THBS4, ST6GAL1, HGF, PLG

Column: nihms-1801357.nxml--Gene_ID
Caption: genes, we observed several genes with previous support of impact on r-protein secreted titers (**Table 2**)  Overview of differentially expressed genes between HEK293 and CHO evaluated based on their impact on productivityHSPA1BEIF2AK2TBC1D9HSPA4LRAB11FIP1GALNT18SNAP25MGAT3MYO5BAGAP2SVIPRAB6BDERL3JUNSRP9PDIA4ATF4RAB31RAB43PDIA3HSPA8
Genes (21): AGAP2, RAB11FIP1, HSPA4L, RAB31, DERL3, HSPA1B, HSPA8, PDIA4, MGAT3, ATF4, GALNT18, SVIP, JUN, SNAP25, RAB6B, PDIA3, SRP9, MYO5B, TBC1D9, RAB43, EIF2AK2

Column: NIHMS1801357-supplement-4.xlsx-Sheet1-Unnamed_1
Genes (23): CXCL13, FSTL3, ST6GAL1, FLT3LG, AMBP, PLG, FN1, NRTN, CCL20, RSPO1, ADM5, POSTN, BMP10, ARTN, JAG2, GCG, ASGR1, LOX, REG1A, CCL28, THBS4, PAMR1, HGF
